Source: Rummagene, which extracts columns of genes from supplementary tables. Genes are given as human symbols even where the study used another organism, and not in the table's order.

Genes (5): SLC15A1, SLC7A1, SLC7A7, SLC6A19, SLC7A9
Column: VMS3-10-e1364.nxml-TABLE_2-SLC_name

Paper: PMC10830436
